Paper: PMC3408405
Gene lists read by software from the paper's tables and supplementary files (Rummagene). Names were converted to human gene symbols, whatever the organism studied; row order is not kept.

Column: pone.0041958.s003.xls-Table_S1-Amplicon_Oligo_name
Caption: were employed. Primer sequences underlying the selected data shown in figures are listed in **Table S1**  Real-time PCR primers used in this study.(XLS)  Click here for additional data file
Genes (23): ACTB, BMP4, CDH1, CDX2, DNMT3B, DPPA4, EOMES, GATA4, GATA6, GSC, HAND1, KRT7, L1TD1, MESP1, MIXL1, NANOG, POU5F1, RPL37A, SNAI2, SOX1, SOX17, SOX2, TBXT
